Paper: PMC9700683
Source: Rummagene, which extracts columns of genes from supplementary tables. Genes are given as human symbols even where the study used another organism, and not in the table's order.

Column: 42003_2022_4245_MOESM4_ESM.xlsx-Supp_Data_1_top_predictions-Supplementary_Data_1_Top_predicted_genes
Caption: performance was achieved using a Gradient Boosting model trained with the Tclin or Tier **1**  Supplementary Data 1
Genes (989): NR1D1 CDK5 PSMA6 RRM2B SCTR KCNJ14 CYP2E1 PPAT DNMT1 PDE4D GRIN3A CD2 CALCR F2RL1 ABAT CACNB2 EZH2 MMP12 NCOA1 PSMB7 NDUFB2 CD40LG PIK3C3 PRKACA PSMA5 GRIN1 NOS1 CACNA1B RYR2 GRIK2 SCN4A IL4R CYP2A6 PREP MME MT-ND1 IL9 IKBKB PSENEN ITGA2 ABL1 CYP24A1 SLCO1B1 HRH2 KCNJ9 PSMB4 ABCC8 MET PDE1A NDUFAF2 CETP PDE9A CYP4F2 SLC6A5 CACNA1F EGLN1 VIPR1 FKBP1A SMO FFAR1 MMP1 MT-ND3 REN MTNR1A HSD11B1 PSMB5 NDUFS8 ALOX5 CACNA2D1 BRAF NR1I3 GABRR2 RAMP1 SCN9A KCNK18 GPR84 GABRA1 GPBAR1 OPRD1 MTTP LRRK2 CHRNA9 CSF1 NDUFA2 CSF2 CHRM1 RXRG TNFRSF4 CA7 F7 OPRK1 KCNF1 TPH2 KCNJ12 AVPR1A ADRB3 NDUFB3 GABRA3 PRKDC NDUFAF4 MLNR CACNA2D2 KCNH2 LPL DNMT3A PSMC5 CACNA2D4 PDE6B SSTR3 IL1R1 VEGFA CACNG2 CYSLTR1 FLT1 PRLHR P2RY13 PRTN3 NCSTN ADRB1 TLR7 TEK NPR1 SLC22A12 CXCR2 PRLR ITGA5 MC1R HMOX1 CSF2RA GRM8 PPARA P2RY6 RXRA PDCD1 ITGAV PSMB1 SLC22A8 SLC10A1 EDN1 GRIN2B ADCY1 TRPC1 CES1 KCNJ3 PTGDR ANO1 CHEK1 CYP1A2 PDE10A CACNB4 GABRA5 ERBB4 ADAM17 TRPC4 SLC6A12 RAPGEF3 NPY5R ABCC1 GRIK3 HTR2B CHRM3 FOLH1 KLRC1 MC3R RXFP1 C6 PRKCD PLAU PTGS2 INPPL1 GJA1 KCNH4 SCNN1B CHRNA2 CD28 GPRC6A AOX1 MAOB ABCC9 GRPR TRPM4 RAPGEF4 KCNH3 GRM1 AGER P2RX7 KLKB1 IFNAR1 HCK ALOX15 HTT PTGDR2 IL2RG RRM1 TPSAB1 KCNC4 SCN11A CYP26A1 PNP YES1 PGF PTGER3 PDE1B KCNG2 GHR RYR3 TOP2A NDUFS7 SV2A F9 EDNRA GRM4 NDUFB6 KCNQ5 MMP3 RORC CCR7 GRM3 AKR1B1 TPO LPAR3 LTC4S PDE2A NQO1 ATAD2 QRFPR KCNS3 OPRL1 PTAFR GNRH1 SLC12A2 ADA PGR POLE ADCYAP1R1 VKORC1 GSK3B KCNB1 VIPR2 PTGS1 ITGB5 SSTR2 PTGFR TRPV1 CCKAR PDE4B SLC6A3 PDE7B PDE4A ESRRA NGF PLAT TRHR CHRNA10 MT-ND4 TUBB6 CRHR1 AKR1C3 IL13 GP1BA CREBBP IL5 CHRM5 SCNN1A CHRNB1 MAP2K2 KCNC3 FGFR4 BCL2 CDK2 BRD4 CSF3R NDUFS5 TRPM8 ACE P2RY1 F8 DHFR MT-ND5 FLT3 IMPA1 GABRB3 MMP7 MC2R GABBR2 DRD3 SLCO1A2 DDC GABBR1 AGTR1 IL11RA PRKCQ CRHR2 TUBB8 TYMP SPHK1 SLC12A1 KCNG3 CAMK2D ADORA1 KCNS1 ACKR3 FYN PRKD1 ODC1 ASIC2 KCNJ10 MTNR1B IL12B GABRD CYP27B1 IFNGR2 F2R TYMS CXCR1 MC4R KCNMA1 BCL2L1 ADCY6 SLC5A2 RXRB CD4 TRPV4 THRA ACHE GGCX HTR3B XDH CDK4 TUBB1 NR3C2 C5 LEPR SLC18A2 S1PR4 PSEN1 ERBB3 TOP1 JAK2 CYP2C19 CA2 CACNB3 CPB2 KCNJ1 IL17RA SCN8A MAPK1 MAPK14 ADRA2A FGFR1 KCNV2 AQP1 NDUFAF1 NDUFA8 DIO1 NTRK1 NDUFS1 ATP4B CA12 PPARG VWF IDH2 TEC TNFSF11 PIK3R1 IL31RA HCN1 NPY2R NDUFAB1 GRIN2D CYP2D6 SLC9A3 F10 NDUFB5 BACE1 LPAR2 GRIA2 SLC1A3 IFNG ATP1A4 NDUFB8 FXYD2 GRM2 ABCA1 RORA DRD4 HCRTR1 GPR55 GRIK4 BTK TSHR KCNQ1 KCNJ5 TUBA1B P2RY12 NDUFS6 RAMP3 CASP9 CCR4 RARG AKT2 TACR1 CFTR KCNB2 ESR2 GRIN3B TH HTR1A PLK1 ATP1B3 SLC10A2 INSR ATP1B2 ROCK1 CACNA1G C5AR1 GLRA3 RPS6KB1 KCNA6 TLR5 GLRB CASP3 CHRNG CALCA ITGAL ECE1 KCNH7 KCNH8 PTPN6 TBXAS1 DPP4 PLA2G7 NDUFA7 MAPK9 SLC29A1 SLC22A1 NTRK3 TRPM3 RXFP2 GUCY1A2 STS DPYD ITPKB NOTCH3 HTR1F PAK2 HDC NT5E CXCL8 NOS2 IFNAR2 C5AR2 TGFBR1 IKBKE KCNH5 EPHA2 PDE6G CYP2J2 HRH1 SCNN1G TPH1 CCND1 F2RL3 RAF1 TRPV3 SLAMF7 FER SLC6A2 CD3G LTB4R2 IL17A TOP2B TLR8 NDUFA10 GRIA4 HTR3A ALOX5AP S1PR2 PSMA2 ALDH2 PARP2 FGF2 NR1H2 PDE8A MT-ND2 KCNS2 STAT1 PSMB11 ANPEP GABRR3 SELL CD3D TRPV6 RET ITGA2B AOC3 FGF1 CNR1 CSK SLC25A4 GHRHR CHRNB4 MAPK10 IFNGR1 CDK6 DRD5 FLT4 CD80 CACNA1A IL23A VEGFC ENPP2 CALCB KDR IGF1R HCRTR2 DPEP1 TYR MMP9 LCK THRB ALK HDAC2 TLR9 TNFRSF10B NDUFA9 EPOR FFAR2 HDAC1 GLP2R GNRHR PTGER2 TUBB2B IL13RA1 KCNJ4 CYP11A1 OXTR TLR3 BDKRB2 ITGB1 GABRG3 CA4 PDE8B GCGR SRD5A2 HIF1A TYK2 CHRNA1 PDGFRB ATR CD86 MS4A1 CACNA1H KCNV1 CTLA4 KCNG1 PSMB6 CACNA1I PIK3R2 NDUFS2 KCNK9 BCR HDAC4 ANGPT1 SERPIND1 PRKCZ AGTR2 SLC5A1 CYP2C9 GRK5 IL6ST EGF NR3C1 ATP1B1 ADRA2C CDKN1A PTH2R CDK1 SNAP25 CYP2C8 GABRG2 CACNA1E MAPK3 GRIN2A NDUFB4 CCR5 CPT2 NDUFB7 LTB4R HDAC3 OPRM1 SIRT1 ADRA1A GLRA1 TXNRD1 PIK3CA PDE11A EGFR SLC22A6 MPO HTR3C MAP2K1 HDAC7 HTR1B ZAP70 TTR GABRG1 GLA MADCAM1 PDE6A CNGA1 GRIK1 CACNB1 TRPC5 CHRNA4 ALDH5A1 TUBB CA5A FGR CACNG3 FN1 NPR2 COMT P2RY11 ABCB4 SSTR5 CCR1 PNLIP COXFA4 CALCRL CLCNKB NMUR2 BLK TERT HSP90AB1 FGFR3 KCNA2 ADH1C CASP7 VEGFB ABCC2 CSF1R MT-ND4L KCNH1 KCNN2 COXFA4L2 GPR35 ALB ITGA4 FES PIK3CD TRPC6 MMP13 CCR2 IL2RB CASP1 PIK3R6 NDUFS3 PTGIR PRKCG AXL POLA1 KCNQ4 CHRNE PAK1 PTH1R KCNQ2 PARP1 NDUFV2 GUCY1B1 ROCK2 MMP2 IL12A FDPS CA3 KLK3 LPAR4 IL6 TUBB4B AR CD22 CXCR3 GABRR1 P2RY4 TLR4 ACE2 HSP90AA1 KCNA7 CA9 NDUFA3 MGAM PIK3CB CYP11B2 CNTFR ADRA1B LPAR1 SLC1A2 S1PR3 TNFSF13B TAAR1 ADH1B ABCG2 HSP90B1 PDE7A HDAC9 NDUFB1 KCNC1 IL5RA TRPM2 PLA2G1B CLCN1 S1PR5 ESR1 F2 CCL2 STAT3 GRM5 GRM6 PLA2G2A MCHR1 HMGCR LHCGR NDUFB9 P2RY2 LSS CD19 HTR1E ANGPT2 GUCY2C CMA1 PDCD1LG2 SCN3A DRD2 PTGER1 CSF2RB TNFRSF8 MTOR AKT1 KCNN4 RARB ATP1A3 CHRND SSTR4 ARAF CXCR4 LYN GIPR NDUFA6 BDKRB1 CACNA1C TUBB3 HPD GABRE IL4 CD3E EIF2AK2 SLC12A3 RAMP2 NDUFV1 GALR3 AVPR2 NDUFC2 CASR HTR6 CACNA2D3 CYP27A1 KCNJ11 IL2RA ATP4A HGF CD38 PTPN1 PPARD IMPDH1 TLR2 PROC ITGB6 FFAR4 HDAC8 BMX HCAR2 NDUFC1 GABRA2 IL1B TRPV5 PDE3A IDO1 EDNRB KCND1 IL15 NPR3 CHUK CHRM4 P2RY10 CYP3A4 SERPINC1 IMPDH2 PDGFRA HCN4 ADORA2B PIK3R3 HDAC5 NTRK2 GRIP1 PRKCA PIK3C2A DGAT1 PLCG2 GABRQ NDUFB11 CYP19A1 CBX4 SRC C1S SLC22A2 TACR3 NDUFV3 GPER1 ITGB3 NDUFA12 ELANE ADORA2A PDE4C KCND2 KCNA4 TRPC3 RARA RYR1 SELP CCR3 KIT MPL SCN5A GRIA1 ITGB2 PIK3CG CTSK NOTCH1 SYK EP300 SSTR1 CHRNA3 PTGER4 PTK2B GCK GABRA6 CYP1A1 KCNA3 NDUFB10 CYP3A5 RBP4 NDUFA11 CHRM2 ARG1 PDGFB HTR1D ADH1A FASN POLD1 CA1 HDAC6 NAT1 GABRB1 PLG GRIN2C CYP11B1 KCNC2 MAOA HTR7 HTR2A VDR ITK CHRNA6 JAK1 NPY4R SLC6A1 CHRNA5 TUBA4A HCN3 MC5R IL6R GABRP SLCO1B3 HTR2C ADRA2B ADRA1D GABRA4 CACNA1S FAAH CYSLTR2 KCNK4 IL1R2 HTR5A RRM2 TNFRSF10A C1QB CACNA1D KCNK3 NDUFS4 PDE5A KCNA1 TBXA2R AVPR1B PIK3R5 DRD1 CYP1B1 CACNG4 JAK3 FGFR2 HTR4 ABCB11 IRAK4 SLC18A1 GLP1R MMP14 PDPK1 KCNN1 KCNJ2 PDE3B C1R PTK2 GSR P2RX1 CA14 KCNA10 BCHE SCN1A ADK ADCY5 SCN10A S1PR1 NDUFAF3 HRH4 CD8B IGF1 NDUFA1 GUCY1A1 CHRNB2 PDE1C CD274 PSMB9 ADRB2 APP TACR2 CYP17A1 NDUFA13 NPY1R FPR2 FPR1 KCNA5 FSHR CD40 NDUFA5 INPP5D NR1H4 TRPA1 CTSS SPR CNR2 HRH3 HCN2 CASP8 GRM7 NR1H3 SCN2A TNF CCKBR TUBB2A ASIC3 TUBA1A PCSK9 GRIA3 ATP1A1 KRAS KCNH6 SLC6A4 ENTPD1 ATP1A2 MT-ND6 ADORA3 HRAS ABCB1 GHSR KCNQ3 PAH KCNJ6 ERBB2 GABRB2 HSD3B2

Column: 42003_2022_4245_MOESM4_ESM.xlsx-Supp_Data_1_top_predictions-Unnamed_1
Caption: performance was achieved using a Gradient Boosting model trained with the Tclin or Tier **1**  Supplementary Data 1
Genes (991): ROCK1 EPHA1 F2RL1 ATP1A1 CYP4F12 TK1 SOD3 MAPK14 IGF1 CSNK2A2 SSTR2 TNK2 GRIA2 BRAF GSTM2 SLC19A1 GABRB2 CHRM4 SGK1 AKR1C3 CXCR4 NQO1 CHRNA6 APP LCK MC2R FSHR AMHR2 PTK6 GRM4 OPRD1 SLC46A1 CA9 RIPK1 CHRNA5 NOS2 CCL2 TYMS ANGPT1 SLC7A5 SCN2A ESR1 RPS6KA5 ADORA2B PRKCI ADH4 CFTR VIPR1 GUCY2C CYP2A6 PTGER4 NAT1 HTR3E MAP3K14 SSTR3 GABRG2 PLK1 IFNA4 IL2RG GRIN1 CDK2 ABCB1 TRPA1 GSTA2 GSTO1 SLAMF7 GABBR1 GSTM3 ADAM17 MAP3K1 F10 FLT4 SPR AHR GSTO2 MAP2K3 RPS6KB1 PASK DRD4 SLC15A1 PPARD CACNA1D ITGB3 IL6ST SULT2B1 NEK3 CDK7 GRM3 CSNK1D EPHB2 ABCB11 IAPP IFNAR1 CHRM5 SCN3A PDPK1 ALB CYP3A43 CYP2C9 DYRK1B CHRNB3 GSTA4 PAK1 CNR2 HTR2C ABCC9 UGT1A3 CHEK2 KCNK3 BCL2L1 PDE5A INSRR MMP14 SLC5A1 STK3 MMP2 CASP8 DRD1 GPER1 CYP2C19 FGFR1 BTK EPHA4 PDGFRA IGF1R RAPGEF4 ABL2 PIK3R4 S1PR3 DYRK3 MAP3K3 MGST3 IL1R1 F9 CES1 SYK NUAK1 IL12A AKT1 SLC6A2 ACHE LIMK2 ADORA1 MSTN GLRA3 STK11 PRKCG GCGR HSP90AA1 SLC40A1 CYSLTR1 PLG CHEK1 CES2 SULT1A1 UGT1A4 GLRA1 PTH1R CCKBR TNFRSF10A PRKG1 DPEP1 MAPKAPK5 LPL GSK3B PRKCB SULT2A1 GSTZ1 STK4 PDGFB DNMT1 CALCR NR3C2 ABCC3 MMP9 PRKCA DYRK2 CDC7 AKR1B10 MERTK TBXA2R PLAT BDKRB1 CD40LG ITGAM IL5RA SCN4A TSHR AOC3 MYC CD40 MAP3K8 ITK MAPKAPK2 CBR1 MAP3K12 XDH ALDH5A1 TYR MS4A1 MC5R FES TNFRSF8 SV2A OPRK1 PTGES PSEN1 DIO1 FGG CAMKK1 BMPR1A ABCA1 DDR2 PTGDR2 GRM2 CD2 CYP2B6 CTSS MARK3 MMP7 ITGAL PRKCZ ERBB2 ITGB2 BCL2 PIK3R1 CTLA4 MAP3K7 CYP3A5 CA1 ABCC5 EGF HDAC5 AOX1 EPHA5 WNK1 CD3E KCNQ2 ADH5 TACR2 GSTT1 KDR NPR2 WEE1 GABRG3 CHUK MAP2K1 CA12 CYP46A1 SIK1 F5 MAP3K9 FRK SLC15A2 CDK12 DCLK1 SCN9A TNFRSF10B HTR3D KLK1 MMP3 SLCO2B1 NQO2 RPS6KB2 PGR EPHB3 ACVRL1 SPP1 IKBKE GABRA6 CYP2F1 MARK1 ULK1 MCL1 EPHA2 MTTP PKN1 SLC22A11 CYP2W1 KLK3 ACE2 IL17A TH TBXAS1 AURKC PTGER3 EPHX1 PTGER1 UGT2B4 PDCD1 MPL CACNA1G CYP4V2 BRSK1 CYP26B1 ICAM3 TIE1 GHRHR CHRNG CYP1A2 CD44 PTGDR GABRB1 CYP2C18 IL1R2 MMP1 P2RY11 HCRTR2 ECE1 PTAFR CD86 EPHA7 MAPK15 SELL IL17RA CTRC PIK3CG GSTM4 GP1BA MGAM TNIK CDK16 SLC5A2 GNRHR PDE3A DMPK TTK GRIK2 TACR1 SLC22A1 PAH EPHA8 ALDH1A1 AXL CDKN1A SULT1A2 THRB CRHR1 ALPL HDAC2 TRPM8 VKORC1 ICAM1 NR1H4 BRSK2 FLT3 GRIK4 MAP3K11 CDKL2 FGF21 PRKD3 F3 CYP7A1 F2 SULT1C2 ITGAX MPO SCN5A ALDH3A2 CDK5 AKT2 FN1 CD34 ITGB5 RARB MAOB CYP4B1 GSTM5 SLC10A2 MAPK10 SELE MAP3K13 TXN GSTP1 LTA TGFBR2 S1PR1 SOD2 MAP2K2 UGT2B7 ABCC2 KCNH1 TBK1 SDC1 GPX2 MTNR1B HDAC3 ALDH1A3 CTSB ABCG2 MAP4K3 VEGFA CYP2E1 SLC6A3 NR3C1 EPHA3 SLC22A4 CASP10 FMO2 PIK3R3 GSTA3 ABL1 SI MAOA SLC22A2 HSP90B1 PLA2G7 LTB NGFR CHRNE GABRA1 CYP4F8 PRKCQ TYMP FGFR2 ESR2 EPHA10 BDKRB2 HDAC6 VIPR2 FMO3 ALDH2 CTSK INSR SLC22A3 HTR4 NPR1 SULT4A1 AURKA TPMT SLC22A6 EGFR NR1I3 AGTR1 HRH3 CD4 IL10 PTH2R PRKD1 BAX PNP FGF2 ADRA2B MAG JAK2 OXTR ADORA3 SLK MAPKAPK3 EIF2AK2 PKM ACVR1B TSPO HIF1A AURKB EIF2AK3 MYLK CYP4F3 THBS1 CDK1 GLUL PTGER2 RBP4 CD22 FGFR3 MET ENG ADRA2C P2RY2 ATR HTR2B PPAT MGST2 CYP51A1 CDH2 GABRA2 NMBR CYP2C8 GSR SLC22A5 SRD5A1 GRIA1 SPHK1 GPR55 HSD17B1 TAAR1 MAP3K20 CEACAM5 HDAC4 DDR1 CYP26C1 DAPK1 SRC ABAT KCNMA1 MAP2K7 CXCR1 ROCK2 PCSK1 SGK2 ADRA1B GPX3 CAMK2G MAPK12 HTR7 DYRK1A CACNA1C CRHR2 AGTR2 HTR2A LTBR IL4R DPYD MAPK7 PHKG1 CYP24A1 ATP4A DAPK3 PRKCD CYP19A1 NTRK2 SLC22A8 ALDH1A2 RRM2 DRD2 NOS1 BIRC3 CYP26A1 MAPK11 MC1R MAP2K4 HTR3B PDGFA CHRNA1 ITGAV CYP11B2 ADORA2A MC4R GSK3A CXCR5 HRH2 CNR1 LTK VWF UTS2R ACE SLC29A1 PON1 GABRQ EPHA6 HCRTR1 HMOX1 REN TEC CYP11B1 PON2 SERPINE1 RARA TGFBR1 ERBB4 CYP1B1 CXCR2 JAK1 SERPINC1 HGF CLK3 SOD1 IMPA1 CD38 NEK2 PIK3CA CHRM2 CAT CD28 ADRB2 SLC22A7 EDN1 GSTM1 CD80 EDNRA SLC22A12 CD200 PPARA TUBB GABRB3 PDGFRB CA2 BCHE GRM1 IL6 EPHB6 JAK3 SERPINA1 PHKG2 YES1 SLCO1A2 COMT MLKL F7 PRKCE TGFB1 GRK1 XIAP HCAR2 MME IRAK1 MMP13 HTR3A AKT3 MAP4K4 MAP3K10 FSHB EPCAM AR NTRK3 ERBB3 IL4 ADH1A DDC ADH1B CAMK2B RAPGEF3 CHRND PPARG SIK2 NR1H3 ESRRA TYK2 CDK6 ADH7 MAP2K6 TNK1 GRK5 VCAM1 GSTA5 MAP4K2 CHRNA3 MMP12 KIF11 CALCRL CCR5 EP300 PTK2B CACNA1H IDO1 ABCC1 CDK8 KCNJ11 CYP2S1 SLC2A4 OPRL1 LHCGR P2RY6 LYN ALK MLNR MYLK2 CCR4 PTK2 ABCB6 IL1A PARP1 PRKACB CYP3A4 RPS6KA3 UGT1A8 CCR2 NTRK1 HIPK1 RAF1 IRAK4 GRM5 MC3R IL9 MAPK8 CD7 MST1R P2RY4 IFNG STAT3 AVPR1B ITGB1 PAK4 IFNA17 PTGS1 EPOR EPHB1 PKN2 PTGIR CACNA1F PKMYT1 GABBR2 IL1B ADRA1D CD70 C5 TRPV1 IL2RB DRD3 LRRK2 SELP GRIA3 PTPN1 ALOX15 HMGCR PDCD1LG2 NEK6 ACVR1 IMPDH1 TSSK1B CHRNA2 ADH1C IL13 FMO1 IL15 TNFRSF4 HSD17B14 GABRD AKR1C2 RPS6KA2 ALOX5 IL5 AGER THRA AKR1C1 EIF2AK1 RET FGR PLK2 PAK2 GRIN2A CXCL8 ITGA2 SULT1A3 FGFR4 CSNK1A1 FAAH CYP17A1 ADRA2A ADCYAP1R1 F2R GRIA4 CASR TLR2 UGT1A9 LTB4R2 APOB CYP2D6 MAPK13 CSF1R SLCO1B1 CYP11A1 MKNK2 HPGD HTR1D CSF2RA RTN4 AVPR1A LAMC3 GRIN3B SLC29A4 TNFSF11 CNTFR SLC16A1 RPS6KA1 LTC4S CD274 ERN1 UGT1A1 HNF4A IL23A TP53 GRIN2B TYRO3 CHRNB2 MAP3K5 ALDH1B1 P2RY12 CDK9 LAMA4 PLA2G4A CYP4F2 GHSR ABCC4 UGT2B15 STS LTB4R ROS1 SLC2A2 ABCC8 PRLR GLA UGT1A6 ANPEP ARAF CSK FPR1 HTR1A CYSLTR2 GRPR OPRM1 ITGA5 OXSR1 GABRA4 IL2RA DRD5 FLT1 SCTR BMX SLCO1B3 ANGPT2 KIT CD19 KCNK18 FGB TEK CCND1 KCNK9 SIK3 ADRB3 FGF1 CHRNB4 ILK GLP1R TPO EDNRB IKBKB SLC18A1 EPHX2 PTGS2 TNFSF13B KCNQ1 IFNAR2 CASP1 CHRM1 SIRT1 KRAS STAT1 HPD VEGFB HDAC7 CDK4 MKNK1 TLR9 ALDH7A1 TESK1 CSNK2A1 TLR7 CCR3 CACNA1A GRK4 IL6R PGF MAK HTR3C PDE4D HSD3B2 ELANE FGF23 GRIN2C CASP9 CASP3 ABCG1 SLC10A1 BCR CETP CYP27B1 MCHR1 CYP2A7 PIK3CD ITGA4 GPX1 AKR1B1 ATP4B CHRM3 TRPC6 LEPR PIM1 BMPR2 CYP2A13 GSTT2B GSTK1 IRAK3 TNFSF4 STK24 DCLK2 CYP27A1 CTSD FDPS ITGB6 IFNGR1 CHRNA4 ADRB1 ACVR1C IL12B GSTA1 SLC2A1 HRH1 CYP4F11 GRIN3A RARG PIM2 PNLIP SULT1E1 RXRA TNFRSF11B GRIK1 CYP2J2 FOLH1 ZAP70 CYP3A7 CACNA1I FYN RYR3 DHFR ALOX5AP CCKAR SLC12A2 PDE4A MAPK9 MAP2K5 CSF3R MMP10 MAPK3 MTOR BIRC2 TERT HCK GAK IMPDH2 AKR1C4 UGT1A7 ITGA2B LIMK1 GIPR CYP1A1 FFAR2 CSNK1E MAP3K2 CAMKK2 SRMS VDR MAPK1 CCR1 HTR1B MUSK CSF2 BUB1 ACVR2B RYR1 CSF1 ABCB4 SLC6A4 KCNH2 NT5E RXRB CACNA1E GHR TACR3 NOS3 P2RY1 MADCAM1 SULT1B1 PLAU TNF HDAC1 MGST1 F8 FASN TAOK3 SLC22A16 TXNRD1 UGT2B17 DPP4 CA3 EPHB4 HRAS ADRA1A RXRG CAMK2D RIPK2 CACNA1S SLC47A1 PDE4B HTR6 CALCA TOP2A SLC18A2 BACE1 VEGFC TFRC

Column: 42003_2022_4245_MOESM5_ESM.xlsx-DrugnomeAI_Tclin_Tier1_overlap-Supplementary_Data_2_Overlap_between_top_5_ranked_genes_by_DrugnomeAI-Tclin_and_DrugnomeAI-Tier1
Caption: obtained the top 5% of genes ranked by DrugnomeAI-Tclin and DrugnomeAI-Tier1, each consisting of 99**2**  Supplementary Data 2
Genes (621): TNFRSF4 TOP2A TNFSF13B CD40LG CSF1 NTRK1 PIK3CA EDN1 CYP2C8 ADRA2B BACE1 CA3 HTR2A P2RY2 ABCC9 CD38 IMPDH1 FGF2 GRIN2C F8 ABCB11 ITGA2B SCN3A TLR9 P2RY6 TUBB GRIN1 ABCA1 VEGFB CYP2A6 MAPK1 FYN HRH2 ADRB3 IKBKE VEGFA HTR2C ADRA1D MMP12 PRLR VDR GRM1 CDKN1A PTPN1 CHRNA2 CYP11B2 GABBR1 CHRNB2 CFTR NPR1 IL2RG KCNJ11 MAOB ADRA2A IL5RA SPHK1 NT5E ADORA3 IDO1 EGF REN GSK3B STAT1 HDAC6 CCKAR CD28 IL17A IGF1 RRM2 MTOR SCN4A FGR ITGB1 CTSK PDCD1 CACNA1I LTB4R2 ESR1 PIK3R3 PPAT NQO1 TRPC6 GABRB3 ADORA2B SSTR2 FGFR2 CXCR2 PDGFRB AOC3 MMP1 TACR2 MTNR1B AOX1 PLA2G7 HRH3 SCN9A OPRK1 CSF2 GRIA1 PRKCG GUCY2C AKR1B1 CYSLTR1 HDAC7 ACE2 IFNG CD2 BCL2L1 ANGPT2 JAK2 PPARA EDNRB AKT1 IL9 PTGER3 ADORA2A ATP4B CRHR1 HPD SRC FGFR1 P2RY1 ITGAV ABCG2 GRPR HTR4 ACE GRIA2 HRH1 NOS2 CCR2 MC1R PTGER4 NR1H4 PIK3R1 KCNK3 GIPR ANPEP ABL1 ERBB2 CHRND CACNA1G KLK3 NOS1 CASP1 TEC AGER DNMT1 CD80 CDK4 MC3R SSTR3 KCNMA1 ABCB1 CYP2E1 CYP1A2 FLT1 F2 BCL2 FES CDK2 CYP2D6 CYP1A1 TNFRSF8 IL15 TPO TXNRD1 RBP4 PRKD1 CD3E GRM2 VIPR2 PTK2B MADCAM1 IL12B CSF3R ECE1 BDKRB1 GLP1R APP ARAF MS4A1 CD40 HRAS PGF MMP2 PNLIP CASR CYP3A5 EPHA2 HDAC5 MGAM ITK GABRA6 MME COMT SLC22A2 PPARD TBXAS1 GABRA2 CHRNA1 GRM3 KCNH2 MAOA HTR3C GNRHR HMOX1 XDH IL2RA TNFSF11 SLC10A1 RARG RXRG CD274 CXCR4 CALCRL ROCK1 SLC10A2 TRPM8 PTK2 ADAM17 PRKCA PDE4B MTTP ABAT GRIK4 VIPR1 GABRA4 CHRNA5 IL4 CHRNG GABRB1 DIO1 SELL EDNRA OXTR ROCK2 CCR4 MAPK14 TERT PTGER1 IGF1R CNR1 LEPR GLRA1 PAK1 IL6R FAAH CACNA1E CHRNA3 ADH1B MAPK3 JAK1 HDAC2 CD4 PLG NR1H3 MCHR1 CDK5 RAPGEF3 HGF SLC18A2 ITGA2 BTK ERBB3 CAMK2D IL1R1 SLCO1B1 NR3C1 IL1B GABRQ HSP90B1 FLT3 CCR1 GSR IMPA1 F9 LRRK2 AVPR1B AVPR1A CYP19A1 HTR1D MMP13 NTRK3 FOLH1 MMP14 ELANE CASP8 GHRHR THRA GHSR IMPDH2 ADH1A MAPK10 CTSS DPP4 EPOR VWF HTR1B KCNK18 KIT ADRB1 ABCC8 ATP1A1 TACR3 ITGA4 HCK HTR1A ALDH2 CYP2C9 LYN DPEP1 DHFR HTR6 BDKRB2 PNP TAAR1 CETP HDAC4 CYP26A1 ALB S1PR3 CASP9 FGFR3 IL6ST CD19 TYK2 CHRNE GRM4 MMP3 HCRTR1 GABRB2 SLC22A1 CACNA1A MMP7 CHEK1 YES1 HTR3B SLC22A12 P2RY4 PTAFR PDGFRA RET LPL CYP27A1 MET HSP90AA1 GABRG2 CYP3A4 DRD1 PAH CYP2C19 PRKCZ AKR1C3 PAK2 CHRM3 GCGR CYP2J2 TEK KRAS PTGER2 SCN5A PTGS1 EP300 CACNA1F TNFRSF10B VKORC1 F7 OPRL1 IFNAR2 SERPINC1 ADRA1A LTB4R GRIN3B CALCA CACNA1S GLA GABRA1 SELP TNFRSF10A GRIN3A HTR3A ESRRA IL23A LHCGR FFAR2 FN1 SV2A FASN PTH2R CTLA4 GABRG3 ITGAL FDPS TNF DRD5 ERBB4 ITGB6 CHRNA4 KCNH1 OPRD1 HSD3B2 CHRNB4 GRIN2B PTH1R BCHE NAT1 ACHE PPARG HCRTR2 MAP2K1 SLC6A2 GPER1 RYR3 IRAK4 MC4R F10 CCR3 FGFR4 GRIA3 ADRA1B DRD4 SLC5A2 SLC29A1 SLC5A1 ATP4A CA2 CSF1R DPYD CA9 RXRB CHRM5 ANGPT1 LTC4S MC2R ABCB4 LCK TACR1 MPL PGR PLAU GABRD PDGFB SLCO1A2 IL13 NTRK2 CXCL8 GRIK1 CCKBR CD86 CA1 CYP27B1 TH SYK DRD2 PDE4D CHRM1 CACNA1H ATR CXCR1 GP1BA F2RL1 NR1I3 JAK3 TSHR CHRNA6 CYP11A1 F2R DDC KCNK9 SIRT1 MLNR ADH1C PDE3A CHUK ITGB5 FLT4 ABCC2 RYR1 GRIK2 CD22 CNR2 TYR IL2RB ADCYAP1R1 PTGDR CRHR2 OPRM1 ALK PLAT IFNGR1 CDK6 FPR1 IL4R PTGIR MMP9 KCNQ1 BMX TBXA2R SLCO1B3 STAT3 SLC6A3 NPR2 CYSLTR2 AR PIK3CD NR3C2 GABBR2 ESR2 SLC18A1 CYP1B1 CDK1 PIK3CG CHRM2 FGF1 ABCC1 PTGDR2 PTGS2 IKBKB BRAF MAP2K2 DRD3 ADRB2 SLC22A6 PDCD1LG2 PRKCD PDE5A PDPK1 CYP17A1 IL1R2 GRK5 GHR CNTFR ALDH5A1 SCTR CHRM4 IL12A BCR CYP24A1 IFNAR1 RAF1 KCNQ2 TYMS GPR55 TGFBR1 VEGFC FSHR MC5R SLC22A8 CALCR CA12 P2RY12 GRIN2A IL17RA TYMP ITGA5 TRPA1 S1PR1 PSEN1 KDR PARP1 HCAR2 GLRA3 CACNA1D HTR7 AGTR2 C5 PLK1 SLAMF7 EGFR THRB AXL STS RARA IL6 CCL2 CACNA1C INSR CES1 PDE4A GRM5 ALOX5 CASP3 TLR2 PRKCQ ZAP70 CYP4F2 TRPV1 CSF2RA P2RY11 CCR5 ALOX15 HMGCR HIF1A HDAC3 RXRA CCND1 ITGB3 CSK RAPGEF4 SLC12A2 CYP11B1 ADRA2C SCN2A ITGB2 AGTR1 RPS6KB1 TLR7 AKT2 RARB SPR ADORA1 HTR2B EIF2AK2 IL5 MAPK9 MPO GRIA4 HDAC1 ALOX5AP SLC6A4
